Source: Rummagene, which extracts columns of genes from supplementary tables. Genes are given as human symbols even where the study used another organism, and not in the table's order.

Genes (94): THSD4, SLC5A1, SYNJ2, HSPA1B, SNRNP200, SLCO3A1, UBAP2L, NFE2L3, MYO5C, ENC1, SHROOM3, FOXJ1, MACC1, SERPINH1, TCF20, ALDH1A2, ELOVL7, SLC6A6, DDR1, CDH1, ARL14, EHF, ENTPD2, ZFP36L1, RIPK4, WFDC2, EGR2, GLIS3, S100A6, VTCN1, PPP1R9A, MYO6, ITGB4, HBEGF, BICC1, NFAT5, RAI2, SPINT1, ANKRD42, NFKBIE, KLF5, EPCAM, FBRS, FOSB, TACSTD2, ZFP36, SLC7A1, AKAP7, GOLGB1, KRT19, SF1, GADD45B, CRYAB, CREB5, STK35, SPHK1, JUND, TNFRSF19, CCN2, DSP, SREBF2, LRRC49, NSD1, SNRNP70, C1orf116, GLIS2, POGZ, CDH6, CCN1, ITGB8, UNC119B, FLRT3, HSPA1A, JUNB, UGT8, SOX9, KRT7, TUBB2B, ATF3, MAGI1, ELAPOR1, PEG10, LAMC2, RBM25, DCDC2, KRT17, B4GALT5, FRAS1, NOTCH2, TGFB2, RASSF9, LAMB2, WWC1, ANKRD1
Column: cells-08-01117.nxml--HUMAN
Caption: consisting of 50 genes predominantly involved in cell growth, extracellular matrix organization and morphogenesis (**Table 3**)  List of human and mouse genes in quiescent and activated BECsEnsemble IDENSG00000118507ENSG00000128918ENSG00000148677ENSG00000137494ENSG00000179674ENSG00000162772ENSG00000158470ENSG00000122870ENSG00000182795ENSG00000039068ENSG00000113361ENSG00000146592ENSG00000109846ENSG00000118523ENSG00000142871ENSG00000146038ENSG00000223680ENSG00000096696ENSG00000122877ENSG00000135373ENSG00000164181ENSG00000171617ENSG00000054179ENSG00000119888ENSG00000156860ENSG00000125848ENSG00000125740ENSG00000129654ENSG00000138759ENSG00000099860ENSG00000274636ENSG00000107249ENSG00000173230ENSG00000113070ENSG00000237724ENSG00000224501ENSG00000132470ENSG00000105855ENSG00000171223ENSG00000130522ENSG00000116299ENSG00000102554ENSG00000128422ENSG00000171345ENSG00000135480ENSG00000172037ENSG00000058085ENSG00000137821ENSG00000183742ENSG00000151276ENSG00000128833ENSG00000196586ENSG00000102908ENSG00000050344ENSG00000146232ENSG00000134250ENSG00000165671ENSG00000242265ENSG00000143442ENSG00000158528ENSG00000131831ENSG00000198774ENSG00000119707ENSG00000183421ENSG00000197956ENSG00000149257ENSG00000168066ENSG00000138771ENSG00000100170ENSG00000131389ENSG00000139514ENSG00000176463ENSG00000144028ENSG00000104852ENSG00000125398ENSG00000176170ENSG00000166145ENSG00000198911ENSG00000125834ENSG00000078269ENSG00000184292ENSG00000100207ENSG00000092969ENSG00000187720ENSG00000127863ENSG00000137285ENSG00000143569ENSG00000174607ENSG00000175970ENSG00000134258ENSG00000101443ENSG00000113645ENSG00000128016ENSG00000185650

Genes (90): SYNJ2, CDH6, PPP1R9A, HBEGF, ARL14, TUBB2B, RAI2, ATF3, SLCO3A1, MYO6, EHF, GOLGB1, SOX9, ELAPOR1, ITGB4, S100A6, TNFRSF19, NFAT5, SNRNP70, RASSF9, KRT17, NFKBIE, TCF20, STK35, RIPK4, SPHK1, CRYAB, ANKRD1, EGR2, MACC1, SPINT1, SLC6A6, ENTPD2, GLIS3, ANKRD42, TACSTD2, VTCN1, FOXJ1, ELOVL7, SLC7A1, SNRNP200, FRAS1, ENC1, WWC1, CDH1, ALDH1A2, C1orf116, CREB5, GADD45B, UBAP2L, NSD1, WFDC2, CCN1, EPCAM, NFE2L3, MYO5C, TGFB2, DCDC2, KLF5, KRT7, LAMB2, SREBF2, ZFP36L1, AKAP7, LAMC2, FOSB, POGZ, FBRS, BICC1, UNC119B, KRT19, NOTCH2, SHROOM3, ITGB8, LRRC49, PEG10, FLRT3, THSD4, RBM25, MAGI1, SLC5A1, JUNB, UGT8, ZFP36, DSP, B4GALT5, SF1, CCN2, JUND, SERPINH1
Column: cells-08-01117.nxml--Unnamed_3

Paper: PMC6829476
